Paper: PMC11747106
Gene lists read by software from the paper's tables and supplementary files (Rummagene). Names were converted to human gene symbols, whatever the organism studied; row order is not kept.

Column: 42003_2025_7524_MOESM1_ESM.pdf-0-Unnamed_0
Genes (5): CCL2 CCL5 CXCL1 CXCL10 CXCL2
